Paper: PMC10049504
Source: Rummagene, which extracts columns of genes from supplementary tables. Genes are given as human symbols even where the study used another organism, and not in the table's order.

Column: ijms-24-05162.nxml--Antibody
Caption: for normalization was β-actin. Specific information about the antibodies used can be found in **Table 3**  Information on the antibodiesPTBPKM1PKM2GLUT1GLUT3LDHAPFKFB3HKIIOGDHIDH1CSβ-actin
Genes (10): CS HK2 IDH1 LDHA OGDH PFKFB3 PKM PTBP1 SLC2A1 SLC2A3
